Paper: PMC6664234
Source: Rummagene, which extracts columns of genes from supplementary tables. Genes are given as human symbols even where the study used another organism, and not in the table's order.

Column: main.nxml--Gene
Caption: a dramatic increase in the abundance of NGN3 and CHGA transcripts (Figure 4B and **Table 4**)  RNA-Seq Analysis of Gene Expression With and Without Doxycycline TreatmentLGR5WNT3aSOX9CDH1CDH2CDH3CLDN1CLDN2TJP1TJP2TJP3NHE3ALPISISGLTVIL1KRT20FABP2MUC2TFF3KLF4AGR2SPDEFLYZMMP7DCLK1HPGDTRPM5POU2F3NGN3CHGATPH1PAX6NEUROD1GIPGHRLSSTPAX4GLP1PYYGASTSCTCCKMLN
Genes (6): TPH1 MUC2 LYZ LGR5 VIL1 CHGA

Column: main.nxml--Gene_symbol
Genes (40): TFF3 ALPI MLN PAX6 CHGA KLF4 SPDEF KRT20 SST TPH1 CCK GIP AGR2 SI SLC9A3 PYY TJP1 VIL1 POU2F3 DCLK1 NEUROD1 MMP7 GHRL HPGD LYZ SCT CLDN2 CDH3 SOX9 CLDN1 LGR5 FABP2 TJP2 TRPM5 GAST CDH1 PAX4 TJP3 CDH2 MUC2
